Source: Rummagene, which extracts columns of genes from supplementary tables. Genes are given as human symbols even where the study used another organism, and not in the table's order.

Genes (17): ACADVL, ACSM3, BEND4, CGN, DCUN1D1, EFNB2, FAM120A, ISYNA1, LSM12, MTMR11, NTM, PON2, RBM39, SCUBE2, TMEM184A, WASL, ZNF385B
Column: oncotarget-08-6114.nxml--Gene_Symbol
Caption: identified 377 out of 12222 genes had significant changes (Table 2). Among those genes, **6**  18 down-regulated genes only changed in comparison (log2(fold change) < −1 && adjusted p value < 0.05)ACADVLACSM3BEND4CGNDCUN1D1EFNB2FAM120AISYNA1LSM12MAPT-AS1MTMR11NTMPON2RBM39SCUBE2TMEM184AWASLZNF385B

Genes (36): APBB2, AQP3, BMPR2, C2orf76, CASP4, CDC42SE2, CEP192, CREM, EIF1AY, EIF4E3, ELF4, GABARAPL1, HMGCS1, JADE1, JKAMP, KCTD16, MTHFD2L, NEDD4L, OSTM1, PARP9, PLPP1, PTPRK, RIT1, SAE1, SHANK2, SLC44A2, SRPK2, STX19, TCAF1, TLE4, TMEM87A, TSPAN5, UPP1, WWC3, ZFY, ZMIZ1
Column: oncotarget-08-6114.nxml--Gene_Symbol_1

Paper: PMC5351617
